Paper: PMC11725750
Source: Rummagene, which extracts columns of genes from supplementary tables. Genes are given as human symbols even where the study used another organism, and not in the table's order.

Column: ab-24-0363-Supplementary-Table-2.pdf-0-gene_name
Genes (43): KCNIP4 CXCL2 PRSS12 DKK2 CCDC107 KCNE4 TPBG MT2A FAM3C ZBTB33 STAC GEM ADORA2A RBM15 SLC2A5 RGS7BP EEF1E1 LIF ADAMTS4 GREM1 HDC TNFAIP3 FRMD7 ARMCX1 MEIS2 ABHD3 HDGFL3 SNAI1 GPATCH2L FAM111A PTX3 CASP3 APLN GFPT2 LPGAT1 ATAD1 CCL2 SAPCD1 GASK1B ATRX DCP2 SGCB CYP7B1

Column: ab-24-0363-Supplementary-Table-3.pdf-0-Gene_name
Genes (25): F2 BMP2 CASP3 JAGN1 CCL2 HTR7 PTGER3 NKX3-1 PLN NOS2 RASGRP3 RARB CD38 RALB ADORA2A LIF TCF7L1 NPR1 TNFSF9 ERBB4 ITPKA TNFAIP3 FABP4 ZBTB16 TNFSF10

Column: ab-24-0363-Supplementary-Table-3.pdf-1-PTGER3
Genes (24): NMRK1 NPFFR2 PTGER3 PTHLH NOS2 VDR HTR7 FABP5 CASP3 BHLHE40 FABP4 ARRB1 PLN BHLHE41 ANGPTL4 ADORA2A GFPT2 NPR1 ADM ASPNAT EDN2 CHRNB4 F2 CD38

Column: ab-24-0363-Supplementary-Table-3.pdf-2-ADORA2A
Genes (24): ARRB1 DHRS3 RARB TNFAIP3 ADORA2A NOS2 BMP2 ZBTB16 VDR SGCB EDN2 SNAI1 RALB MT2A HMGB1 TNFSF10 CKM NPR1 IGFBP3 TCF7L1 CYP7B1 CYP26B1 CCL2 CASP3

Column: ab-24-0363-Supplementary-Table-3.pdf-3-TCF7L1
Genes (23): IGFBP3 CASP3 CLDN1 SGCB TCF7L1 NPR1 TNFAIP3 NOS2 ERBB4 BMP2 VDR GREM1 SFRP4 ZBTB16 ARRB1 RASGRP3 PLN NKX3-1 DKK2 DUSP9 HDC CCL2 SLC19A3

Column: ab-24-0363-Supplementary-Table-3.pdf-4-CASP3
Genes (23): SGK1 HTR7 TNFAIP3 ARRB1 CASP3 AQP3 ABCA4 RALB ERBB4 VDR PLA2G7 PTGER3 HMGB1 NOS2 ANGPTL4 TCF7L1 SLC2A5 CCL2 CHRNB4 TNFSF10 RASGRP3 ADORA2A KCNQ5

Column: ab-24-0363-Supplementary-Table-3.pdf-5-CCL2
Genes (22): CCL2 RARB LIF CASP3 RASGRP3 GFPT2 CD38 DUSP9 RALB F2 SGK1 TCF7L1 PLN NOS2 NPR1 HTR7 CLDN1 TNFSF10 SCN3A NR1H4 BMP2 ADORA2A

Column: ab-24-0363-Supplementary-Table-3.pdf-6-ITPKA
Genes (24): CLDN1 CD38 TGM2 GFPT2 SNX12 SGCB CDC26 IGFBP3 DCP2 RALB PLN ITPKA F2 ARRB1 TNFAIP3 ERBB4 TCF7L1 COL17A1 HMGB1 NOS2 KRT14 SV2B CASP3 LPGAT1

Column: ab-24-0363-Supplementary-Table-3.pdf-7-CASP3
Genes (11): ERBB4 LIF SGK1 TCF7L1 CCL2 F2 CASP3 ARRB1 NPR1 ABLIM1 CDC26
